Paper: PMC12025167
Source: Rummagene, which extracts columns of genes from supplementary tables. Genes are given as human symbols even where the study used another organism, and not in the table's order.

Column: biology-14-00424.nxml-Table_1-Gene_Symbol
Genes (50): TUBGCP3, ZNF704, PCDHA4, RAE1, PCDHAC1, CCT8, ST8SIA6, PCDHA2, PCDHA8, ZNF236, PCDHA1, PDGFC, FAM234B, SOX13, PCDHA10, XYLB, CA10, EPPK1, ADAR, NCBP1, PCDHA7, PCDHA13, EGR3, RELN, ADGRL1, HP1BP3, PCDHA11, HEMGN, KLF9, MECP2, CDH4, PCDHA3, SLC16A2, PCDHA12, SMG7, PCDHAC2, MTCL2, ZFP91, PCDHA6, SIX3, ARID1A, ERCC6, ABCG4, WNT9B, KAT6A, PCDHA9, RAB35, EPHB1, PCDHA5, DLG2
